Paper: PMC4039371
Gene lists read by software from the paper's tables and supplementary files (Rummagene). Names were converted to human gene symbols, whatever the organism studied; row order is not kept.

Column: msb201323-s2.xlsx-reported_siz1_interactors-Official_Symbol_Interactor_B
Caption: Supplementary Table S1
Genes (16): ATAD5, ATR, FOSL1, NFATC2IP, NSMCE2, NUP107, POLH, RAD51, RAD52, REV3L, SEM1, SEPTIN7, SUMO1, TOP1, TTK, UBE2D2

Column: msb201323-s2.xlsx-reported_siz2_interactors-Official_Symbol_Interactor_B
Caption: Supplementary Table S1
Genes (10): ATR, MLH1, NSMCE2, PIF1, RIF1, RNF4, SEPTIN7, SUMO1, TOP1, UBA2
